Paper: PMC13679753
Gene lists read by software from the paper's tables and supplementary files (Rummagene). Names were converted to human gene symbols, whatever the organism studied; row order is not kept.

Column: v1.xml-Table_3-Gene_Name
Genes (30): RAD21 SHISAL2A WEE2 TICAM2 CNTNAP2 H3C1 CYB561D1 EFR3A SVOPL RDX NLN HNRNPH3 ZNF684 PARM1 EIF3A HSP90AA1 SPDYE21 AP2B1 UPF2 RMI2 CCL14 PF4V1 WDR93 EIF5B PABPC1L SUGT1 EXO5 ZNF169 CCNI ADCY8
